Gene lists read by software from the paper's tables and supplementary files (Rummagene). Names were converted to human gene symbols, whatever the organism studied; row order is not kept.

Genes (290): A2M, ABCC5, ABHD14B, ACAA2, ACO1, ACOX1, ACSF2, ACTA2, ACTR1A, ADIRF, AEBP1, AGPAT5, AGRN, AKR1C3, ALDH1L1, ALDH7A1, ALOX5, ANKRD13A, AP1M2, APLP2, APP, ARHGAP11B, ARHGAP23, ARHGAP32, ARHGEF40, ARRDC1, ASAH1, ASPM, ATP8B1, BAMBI, BCAS1, BEX3, BIRC3, BRD4, BTBD16, BUB1B, C19orf33, C1QA, C1QB, C1S, C3, C6orf47, C7orf25, CAPN8, CCL3, CCND3, CD109, CD226, CD9, CDCA5, CDCA8, CDH1, CENPE, CENPU, CFH, CHCHD10, CHMP1B, CLDN7, CLIC3, CLPX, CLU, CNOT12, CNOT6L, COL12A1, COL1A1, COL3A1, COL6A1, COL6A2, CPNE2, CREM, CTNNA1, CTNND1, CTTN, CYFIP1, DDR1, DPP4, DSG2, DSP, DST, DUOX1, DXO, EDEM1, ELAPOR1, EPAS1, EPB41L1, EPHB6, EPHX1, EPS8L1, ERBB2, ERBB3, ERP27, ESRP2, FARP1, FBP1, FBXO5, FHIP2A, FKBP5, FN1, FOS, FRMD6, FTH1, FUCA1, FURIN, GAA, GBP1, GBP5, GET3, GLUL, GPNMB, GRK6, GRN, GSDMB, GSN, H2AC25, HAUS1, HLA-DRB5, HPGD, HPRT1, HSD17B4, HSPA1A, HSPB1, ICA1, ID1, IDH1, IER3, IGFBP7, IL4R, IRAK4, IRS1, JAG1, JARID2, KANK1, KANK2, KIF13A, KIF22, KNL1, KRT18, KRT7, KRT8, LAMA5, LAMB1, LGALS3BP, LGALS8, LGMN, LOC102723407, LRP1, LUM, MAP3K7, MCM5, MEI1, MFHAS1, MGP, MICALL2, MMP14, MRPL10, MRPS12, MST1R, MTCL1, MTHFD2, MUC20, MYO15B, MYOF, NAA50, NAIP, NCKAP1, NCOA3, NECAP2, NF2, NFATC1, NIPAL4, NRBP2, NSMCE3, NUSAP1, OBSCN, OSBPL5, PDLIM1, PELI1, PERP, PFDN6, PFKM, PIM2, PLAT, PLBD1, PLCD3, PLCH2, PLEKHA5, PLEKHH3, PLPP1, PLPP2, PLXNB2, PM20D1, POLR1A, PPFIA1, PPFIBP2, PPL, PRDM1, PRXL2A, PSMB10, PTGR1, PTK2, PTPN13, PTPRF, PTPRK, PYHIN1, RACGAP1, RASSF1, RBM26, RBPMS, RDH10, RFWD3, RNPS1, RRP36, RTTN, RYK, S100B, S100P, SAMD9, SAR1B, SC5D, SCUBE2, SELENOP, SERPINF1, SERPING1, SH3YL1, SHROOM1, SLC14A1, SLC16A5, SLC27A3, SLC2A3, SLC35F5, SLC39A8, SLC44A3, SLC44A4, SP110, SP140, SPAG1, SPARC, SPATS2L, SPINK1, SPINT1, SPINT2, SRC, SRRM1, SSH3, STAB1, STAP2, STAT4, STAT6, STRN4, SYT8, TAGLN, TBC1D8, TCEAL8, TGFBI, THBS2, THOP1, TIAM2, TJP1, TJP2, TJP3, TK1, TMC4, TMED5, TMEM97, TMF1, TNC, TNFAIP2, TNNT3, TOMM40, TRPM4, TSPAN1, TST, TTF2, TXNDC5, TXNIP, UACA, UBE2J1, UBE2Z, UNC13B, UPK1A, UPK3B, USP53, UTRN, VIPR1, VRK1, VSIG2, WLS, ZNF219, ZNF385A, ZWINT
Column: mmc5.xlsx-Supplementary_Table_4-1-Supplementary_Table_4-1_Homo_sapiens_mapping_DEGs_in_BP_group_compared_to_those_in_P_group

Genes (27): ACTR1A, BUB1B, CCL3, CCND3, CD226, CDCA5, CDCA8, CENPE, CENPU, FBXO5, GBP1, GBP5, HAUS1, IL4R, IRAK4, KNL1, MAP3K7, MCM5, NAIP, NFATC1, POLR1A, PSMB10, PYHIN1, STAT4, TK1, VRK1, ZWINT
Column: mmc5.xlsx-Supplementary_Table_4-4-Supplementary_Table_4-4_Pearson_correlation_between_mouse_liver_inflammation_score_and_genes_belonging_to_human_upregulated_pathways

Genes (10): BUB1B, CDCA5, CDCA8, CENPE, FBXO5, GBP1, IL4R, KNL1, MCM5, NAIP
Column: mmc5.xlsx-Supplementary_Table_4-7-Supplementary_Table_4-7_The_List_of_DEGs_shared_Homo_sapiens_and_Mus_musculus_belong_to_pathway-pathway_network

Paper: PMC11648781
